Paper: PMC6085710
Source: Rummagene, which extracts columns of genes from supplementary tables. Genes are given as human symbols even where the study used another organism, and not in the table's order.

Column: 13287_2018_949_MOESM1_ESM.docx-2-Name
Caption: Mesenchymal stem cell bank and cultured in α-MEM (Invitrogen, Carlsbad, CA, USA) supplemented with **1**  Table S1. The sequences of shRNAs targeting JMJD6, siRNAs targeting KDM3A, KDM3B, KDM4A, KDM4B, KDM5B, JMJD6 and PHF2. The qPCR primers and the primers used for ChiP. (DOCX 18 kb)
Genes (14): CDKN1C, G0S2, GDF15, ITGA8, JMJD6, KDM3A, KDM3B, KDM4A, KDM4B, KDM5B, PDE1C, PHF2, PSAT1, VCAM1
